Paper: PMC6639357
Gene lists read by software from the paper's tables and supplementary files (Rummagene). Names were converted to human gene symbols, whatever the organism studied; row order is not kept.

Column: 41467_2019_11150_MOESM4_ESM.xlsx-SupTab1_Activated_genes_diffex-Supplementary_Data_1_Fold_change_and_p-value_of_all_activated_protein_coding_genes_upon_DNMT1-KO
Caption: are known to be controlled by CpG methylation were activated upon demethylation (Supplementary Fig. **1**)  Supplementary Data 1
Genes (421): MAEL, ARC, FAM50B, GAGE1, CRHBP, BDKRB1, POU6F2, TRIM49D1, TEX11, SPANXC, PTPRN, BMPER, MOV10L1, MAGEA2B, HAAO, CSTA, TSPY1, LDHAL6A, ZNF727, DHRS2, TEX55, GASK1A, SOX30, TUBA3E, LRRTM4, SIX2, C5orf58, SPATA6L, INSL6, CTHRC1, C1QTNF9B, LRRC61, CSAG1, ZNF257, LVRN, ARHGAP25, LHFPL1, OR3A1, TRDN, TSHZ3, CTAG2, ZNF99, KRT8, TKTL2, LAPTM5, SLC5A12, FOXL2NB, OR3A2, LTBR, DMGDH, PASD1, CYP2C8, MCF2L2, DNAH8, RAB41, TRIM49C, GLB1L3, STK32A, TNFRSF10A, TCP11, TNFRSF10C, BEST1, DDN, MAGEA8, PDCL2, CDH12, ART3, CIMAP3, FSTL5, RGPD1, REG1A, UGT2B4, PPP1R2C, ALS2CL, IL31RA, TSPYL5, CMYA5, HYAL4, TPTE, IGSF10, FOXF2, MX2, VCY1B, TRPM6, ANKRD30A, KYNU, MOCOS, TRIM64B, CCDC89, FAM9C, NAA11, SLC26A9, OR4A16, GABRE, DAPP1, TAC1, SLC30A8, SCIN, TCP11X2, FLT1, BRDT, RASGEF1A, SLC38A4, VCX3A, SSX3, TRIM60, TRIM43B, TTN, LNX1, CBLN1, HDC, ACTN2, MROH2A, DAZL, DDX53, RBMXL2, CD38, TSPY3, PNLDC1, LUZP4, MAGEB2, DSC3, MAGEA11, STUM, PRKG2, PAGE5, DSC1, GABRG1, DCAF12L1, ZNF98, TSPY8, QNG1, GRIN2C, CCNA1, COL4A4, BANK1, GJA4, ABCC12, GDF6, XAGE5, PAGE2B, TRIM43, RFPL4AL1, TUBB8, SLC34A2, RHOXF2B, TKTL1, LAMA3, FMR1NB, NXF2, MYO7B, SPANXB1, SLC35F4, NPFFR2, FAM3B, RHOXF2, TSPYL6, SPINK5, SPATA22, MICA, RPA4, AKR1C2, RBM46, TMEM207, MEI1, SSX2, GBA3, IAPP, HSF4, UBQLNL, KHDC1L, GTSF1, SELPLG, KCNE3, DCAF8L1, MSR1, FRMD1, XAGE1B, SYCP3, DQX1, TSPY2, TFDP3, GABRG2, GABRA3, PIK3CG, MAGEB17, PRAMEF1, CLDN19, HORMAD1, BHMT2, DMRTB1, VAMP5, CT55, SH3RF3, FRG2C, RBMXL3, NME8, FAM9A, SSX2B, HDGFL1, TUBA3C, POTEF, COX7B2, DDX4, SSX1, DNAJA4, MAGEA6, RNF17, PNMA3, SLFN5, TUBA3D, ITGBL1, ACRV1, RFPL4B, KHDC1, TDRD1, NTS, SLCO6A1, NLRP1, PRDM1, VCY, CHL1, RASGRP3, SYCE1, PROK2, GBP2, CNTN5, MAGEA10, TGIF2LX, EFHB, KCNH5, MUC15, NLRP11, TEX101, MAGEA12, CYP4F3, PPP1R1C, TM6SF1, KCNJ16, RUNX1, CYP4F2, KLHL31, PPP4R3C, PRPH2, GCSAML, MAGEA9B, EYS, ZSCAN1, HAPLN1, ZSCAN4, PAGE2, NR5A1, MBD3L2, RFPL4A, SLCO1A2, HACD4, SGIP1, PRAMEF12, TAF1L, CTSZ, RHBDF2, MALRD1, CSMD1, C22orf15, MAGEB6, TYRP1, NXF2B, CRACDL, FTHL17, PRAME, PSD2, CXorf49, EID3, CIDEB, ZNF728, H2AB3, TRIM49, ZNF208, MYO18B, CLEC2L, ZNF534, POTEE, AGBL4, RPL10L, MAGEA3, MORC1, VCX2, CTAG1B, VCX, CAPN6, HOXD13, MAGEC3, SEZ6L, DCAF8L2, POU5F1B, MAGEB1, TSPY10, GJB7, MEI4, HTR2C, PECAM1, C12orf56, REDIC1, C5orf63, ANKFN1, XCL1, DYNC1I1, FOXL2, RASGRF1, TC2N, CALN1, ZFP57, SSX4B, PEX5L, DSG3, SHOC1, BTBD18, TP73, ACVR1C, GYPE, NECTIN4, ADAD1, MAGEA9, FES, OXER1, ZNF676, LAYN, HSD17B13, HCLS1, DPEP3, SLCO1B1, C5orf47, CHMP4C, VCX3B, ENPEP, CXCL2, CFHR3, RHEX, SLC25A31, GLDN, CSAG3, TMBIM1, CTAG1A, RNLS, CATSPERT, PRR23C, SDR42E1, PRDM9, CCDC169, KCNMA1, GDA, CLDN16, PNMA5, SLC2A5, DCAF4L2, SSX4, SLC5A4, PARVB, KCNE4, CYP3A5, ANKRD30BL, PTPN20, MAGEC1, ASB9, SLC13A4, PRAMEF9, TDRD9, CD96, OVCH2, CTCFL, ERAP2, HPDL, MAGEC2, NFE2L3, MAGEA2, GSTM5, SPMIP9, CLVS1, ASZ1, GABRR1, MGAM, OR8A1, SPESP1, OR51B5, CES1, DNAH3, ESR1, PAX8, FSTL4, DDX43, TDRD6, AKR1C3, DDC, AGMO, NKAPL, IL1A, PTH2R, TP63, SLC26A7, GPR141, TGIF2LY, IRAG2, ISLR, TSPY4, KDM4E, COL28A1, MAGEA1, TDRD12, OSR2, GPAT2, PIWIL2, ALPG, RHOXF1, ARHGEF33, BOD1L2, ZNF729, MAGEA4, TRIM49B, IHO1, LXN, GDPD4

Column: 41467_2019_11150_MOESM5_ESM.xlsx-Table_S6_L1_TSS_gene_overlap-Unnamed_8
Caption: Since L1s can act as alternative promoters for endogenous protein-coding genes**2**  Supplementary Data 2
Genes (125): ZP2, SSBP2, SLC35F4, ARMC10, FERRY3, SCRN3, FANK1, TBC1D32, SYT1, DYNC1I1, EPB41L4A, POC5, PPP1R1C, TBCK, RAB3GAP1, DISP1, ARHGAP25, MRPS5, GDPD4, GRM7, ACSL1, ADGRG4, CYP4Z1, INPP4B, TUSC3, TMEM117, CCDC192, FBXO9, MED12L, ANKLE2, EPHB1, TCF24, NF1, CDH8, DCTN4, NRXN3, TPRX1, PZP, G2E3, HYAL4, C9orf57, MGST1, ADH7, QTRT1, WFDC11, CHRNB4, ITGB3BP, MCM4, RAD51B, SPAG16, MAL2, LRRTM4, DTNA, CCR3, WDR72, NRG1, CLEC2D, CNTN1, SP140L, BNIP3L, BANK1, MET, GPHRA, STK3, SPRR2E, PCDH15, GABRR1, DAGLB, PRKG2, TIGIT, SECISBP2L, NEO1, CD163, GJB7, NUDT21, CHL1, KRIT1, FOCAD, CCDC90B, CASP4, MAMLD1, SNX31, ZNF567, IL20RB, RABGAP1L, TTC6, GATAD1, PLG, RAB3GAP2, GNGT1, CNTNAP2, SERINC5, APLP2, RAB3IP, CDYL, PLGLB1, NAPG, ABCC10, FAM227B, PPT1, ERCC3, IGSF1, SCAMP1, SLC3A1, FSTL4, GSK3B, EXOC4, GCK, ABCA8, IDS, DCBLD2, POU6F2, SLCO1A2, PLCB1, RBBP8, UGT8, ULK4, CHRM3, UGT2A1, SEL1L3, UVRAG, RUNX1T1, BCAS3, VPS33A, SLC4A8
